Paper: PMC4754046
Gene lists read by software from the paper's tables and supplementary files (Rummagene). Names were converted to human gene symbols, whatever the organism studied; row order is not kept.

Column: supp_ddv625_ddv625supp_table2.docx-0-Gene
Caption: Supplementary Data
Genes (21): DNAI1, LRBA, ERCC8, CORO1A, AHI1, DDB2, GNB4, POC1B, POC1A, THOC6, IFT140, COPA, KATNB1, WDR36, DYNC2I2, WRAP53, PAFAH1B1, IFT80, PRPF4, AAAS, PEX7
